Paper: PMC9164400
Gene lists read by software from the paper's tables and supplementary files (Rummagene). Names were converted to human gene symbols, whatever the organism studied; row order is not kept.

Column: 13578_2022_Article_821.nxml--Synonyms
Caption: di-methylation on histone H3R2, H3R8, H4R3, and H2A [55, 56]. Specifically, several KMTs including SET**1**  Phosphorylation of histone methyltransferases and demethylases, and its effect on the enzymatic activitySUV39H1CDK2G9a/EHMT2ATMMLL1CK2MLL2MLL4MLL5DOT1LEZH2MELKJAK3CDK5AMPKCDK4/6GSK3βCDK1JAK2EZH1UnknownCXXC8FBL7FBXL11JHDM1AKIAA1004CXXC2FBL10FBLX10JHDM1BPCCX2JMJD2BJHDM3BERKJMJD2CJHDM3CJARID1B
Genes (14): ATM, CDK1, CDK2, CDK5, DOT1L, EZH1, EZH2, JAK2, JAK3, KDM5B, KMT2A, KMT2E, MELK, SUV39H1
